Paper: PMC7576141
Source: Rummagene, which extracts columns of genes from supplementary tables. Genes are given as human symbols even where the study used another organism, and not in the table's order.

Column: 41598_2020_74792_MOESM8_ESM.xlsx-CBX1-Unnamed_5
Caption: (Supplementary Table 2 and Table 2; the most significant term), cellular components (Supplementary Table **3**)  Supplementary Table 3
Genes (8): ATP5MC1, CBX1, DBF4B, EME1, MRPL10, SNF8, TUBG1, UTP18

Column: 41598_2020_74792_MOESM8_ESM.xlsx-CBX2-Unnamed_5
Caption: (Supplementary Table 2 and Table 2; the most significant term), cellular components (Supplementary Table **3**)  Supplementary Table 3
Genes (79): AARS1, ABCC8, ABCF1, ABHD14A, ABHD14B, ABTB2, ACOT4, ACTL8, ADA, ADCY9, ADD1, ADGRG6, ADRM1, AGR3, AIF1L, AK8, ALAD, ANLN, AR, ARHGAP35, ARL3, ART3, ASF1B, ASPM, ATG2B, AUNIP, AURKA, AURKB, BBS1, BBS4, BEND3, BIRC5, BLM, BMAL2, BOP1, BTRC, BUB1, BUB1B, BYSL, CBX2, CCNA2, CCNB1, CCNE1, CCT5, CDC45, CDC7, CENPE, CENPF, CEP55, CHEK1, CPEB2, CPLX1, CX3CR1, DNAJC16, DNMT3A, DSCC1, DYNC2H1, E2F1, EIF4B, EZH1, FANCD2, GABBR2, GAPDH, GINS1, GPC2, HSPD1, KCNJ11, KIF18A, KIF18B, KIF23, LAMB2, LMNB1, MCM2, NCAPD2, NDC80, ORC1, RAN, RFC2, SYNCRIP

Column: 41598_2020_74792_MOESM8_ESM.xlsx-CBX3-Unnamed_5
Caption: (Supplementary Table 2 and Table 2; the most significant term), cellular components (Supplementary Table **3**)  Supplementary Table 3
Genes (61): ACTL6A, ADGRA2, AIMP2, ANLN, ARL6IP1, ASPM, ATAD5, AURKA, AURKB, BIRC5, BLM, BUB1, BUB1B, CAVIN1, CBX3, CCNA2, CCNB1, CCNE2, CCT6A, CDC45, CDCA8, CDK1, CDK2, CENPE, CENPI, CENPK, CEP55, CHEK1, CKAP5, COL14A1, COL16A1, DHX9, DKC1, DSCC1, ECT2, ENG, ESCO2, FLNC, FLRT2, GSN, HMMR, HNRNPA2B1, IGFBP6, KIF18A, KNTC1, LSM5, MALSU1, MCM2, NCAPG, NDC80, NOP58, NT5C3A, NUP37, PLK4, RFC2, SNRPA1, SNRPD1, SNRPE, SRSF2, SYNPO, UQCC6

Column: 41598_2020_74792_MOESM8_ESM.xlsx-CBX4-Unnamed_5
Caption: (Supplementary Table 2 and Table 2; the most significant term), cellular components (Supplementary Table **3**)  Supplementary Table 3
Genes (6): BAIAP2, CANT1, CBX4, CSNK1D, TLE3, TLE4

Column: 41598_2020_74792_MOESM8_ESM.xlsx-CBX5-Unnamed_5
Caption: (Supplementary Table 2 and Table 2; the most significant term), cellular components (Supplementary Table **3**)  Supplementary Table 3
Genes (17): ACVR2B, AFF4, ANKRD17, APC, ARID1A, ASH1L, ATF7IP, BAZ2A, BRI3, CBX5, DDX3X, DNAJC14, EP400, ERCC4, ERCC6L2, FKTN, KMT2C

Column: 41598_2020_74792_MOESM8_ESM.xlsx-CBX6-Unnamed_5
Caption: (Supplementary Table 2 and Table 2; the most significant term), cellular components (Supplementary Table **3**)  Supplementary Table 3
Genes (10): ADGRA2, AQP1, CBX6, COL14A1, FXYD1, HDAC4, MPRIP, PGM5, PSKH1, SCN3B

Column: 41598_2020_74792_MOESM8_ESM.xlsx-CBX7-Unnamed_5
Caption: (Supplementary Table 2 and Table 2; the most significant term), cellular components (Supplementary Table **3**)  Supplementary Table 3
Genes (83): AASS, ABCA10, ABCA6, ABCB1, ABCD4, ABCG2, ABHD14B, ABI3BP, ABRAXAS1, ADCYAP1R1, AHNAK, AK5, AKAP12, ALYREF, ANG, ANK2, ANLN, AP2S1, AQP1, AQP7, AQP9, ARRB1, ASF1B, ASPM, ATP1A2, ATP5F1C, AURKA, AURKB, BIRC5, BLM, BOD1L1, BUB1, BUB1B, CACYBP, CALU, CASQ2, CBX2, CCDC66, CCL7, CCNA2, CCNB1, CCNE1, CCT3, CD34, CDC45, CDCA8, CDK1, CDT1, CENPA, CENPC, CENPE, CENPF, CEP55, CHEK1, CIAPIN1, DNA2, DONSON, DSCC1, DST, E2F1, ECT2, EME1, ESCO2, GINS1, GPI, HSPD1, KIF18A, KIF18B, MCM2, MIDEAS, MKI67, NCAPG, NDC80, ORC1, PCNA, PSMA7, PSMD12, RAN, RFC2, SCN1B, SLC17A7, SNRPA1, SNRPC

Column: 41598_2020_74792_MOESM8_ESM.xlsx-CBX8-Unnamed_5
Caption: (Supplementary Table 2 and Table 2; the most significant term), cellular components (Supplementary Table **3**)  Supplementary Table 3
Genes (12): ALYREF, ASPSCR1, CBX2, CENPX, HGS, MRPL12, NPLOC4, PAM16, SIRT7, TEPSIN, TSEN54, U2AF2

Column: 41598_2020_74792_MOESM9_ESM.xlsx-CBX1-Unnamed_5
Caption: term, cellular components (Supplementary Table 3 and Table 3), and molecular functions (Supplementary Table **4**)  Supplementary Table 4
Genes (6): CBX1, DBF4B, KPNB1, PHB1, PNPO, SRSF1

Column: 41598_2020_74792_MOESM9_ESM.xlsx-CBX2-Unnamed_5
Caption: term, cellular components (Supplementary Table 3 and Table 3), and molecular functions (Supplementary Table **4**)  Supplementary Table 4
Genes (61): AADAT, AARS1, ABCC8, ABCD1, ABCF1, ACBD4, ACER2, ADD1, ADGRB2, ADGRG6, ADRM1, ANKRA2, APBB1, AR, ARL3, ASF1B, ATP8B1, AUNIP, AURKA, BBS4, BIRC5, BLM, CACNA1D, CBX2, CCNA2, CCNB1, CDC20, CDC25A, CDC25C, CDC45, CDK2AP1, CENPE, CPEB2, CRIM1, DAZAP2, DNA2, DNAH7, DNAL1, DNMT3A, DSCC1, E2F1, EIF2S2, ENO1, ERCC6L, EXO1, FEN1, GABBR2, HSD17B8, IDO1, KIF11, MCM6, MRPS5, MTHFD1L, NUP205, PIGB, PTGR2, RAET1L, S100A8, SLC22A4, SLC25A19, SLURP1

Column: 41598_2020_74792_MOESM9_ESM.xlsx-CBX3-Unnamed_5
Caption: term, cellular components (Supplementary Table 3 and Table 3), and molecular functions (Supplementary Table **4**)  Supplementary Table 4
Genes (38): ACTL6A, ADGRA2, ASF1B, ATAD2, AURKA, BIRC5, BLM, BRIX1, CACYBP, CAVIN1, CCNA2, CCNB1, CDC45, CENPE, CKAP5, CNRIP1, COL14A1, CSE1L, DHX9, DKC1, DNA2, DSCC1, E2F1, EHD2, ELAVL1, ENG, ERCC6L, FANCD2, FLNC, HMGB2, KIF11, KIF2C, LRP1, MELK, MSH2, NCAPH, TGFBR2, UHRF1

Column: 41598_2020_74792_MOESM9_ESM.xlsx-CBX4-Unnamed_5
Caption: term, cellular components (Supplementary Table 3 and Table 3), and molecular functions (Supplementary Table **4**)  Supplementary Table 4
Genes (22): ANXA9, ATP6AP1, BAIAP2, BHLHE40, CERS6, COQ7, CPLX1, CSNK1D, DCPH1, EPN3, ESR1, FKBP4, FN3K, LLGL2, NHERF1, OGFOD2, PPARA, RAB3A, ROR1, SEMA3F, TKFC, TLE3

Column: 41598_2020_74792_MOESM9_ESM.xlsx-CBX5-Unnamed_5
Caption: term, cellular components (Supplementary Table 3 and Table 3), and molecular functions (Supplementary Table **4**)  Supplementary Table 4
Genes (26): ACVR2B, AFF4, ANKRD17, APC, ARB2A, ARHGAP35, ARID1A, ASH1L, BAZ2A, BIRC6, CBX5, CCNT1, CHD4, CHD8, CLOCK, CREB1, CREBBP, DDX3X, DENND4C, EP400, GSK3B, GTF2A1, MATR3, NSD1, USP22, USP37

Column: 41598_2020_74792_MOESM9_ESM.xlsx-CBX6-Unnamed_5
Caption: term, cellular components (Supplementary Table 3 and Table 3), and molecular functions (Supplementary Table **4**)  Supplementary Table 4
Genes (13): ADGRA2, AKAP13, AQP1, ARRB1, CAMTA2, FOXK1, FXYD1, H6PD, HDAC4, MTHFR, RGP1, SCN3B, UBE2T

Column: 41598_2020_74792_MOESM9_ESM.xlsx-CBX7-Unnamed_5
Caption: term, cellular components (Supplementary Table 3 and Table 3), and molecular functions (Supplementary Table **4**)  Supplementary Table 4
Genes (76): ABCA10, ABCB1, ABCG2, ABI3BP, ABLIM3, ACKR1, ADCY4, ADCYAP1R1, ADD1, ADGRB3, ADGRL4, ADPRM, ADRB2, ALG3, ALX4, ALYREF, ANK2, APBB1, APH1B, ARHGAP6, ARID4A, ARID5A, ARRB1, ASF1B, ATOH8, ATP5F1C, ATP8B2, AURKA, BBS1, BIRC5, BLM, CALU, CAMTA2, CASQ2, CBX2, CCNA2, CCNB1, CCT3, CDC20, CDC45, CDT1, CENPE, CLIC5, CPEB2, CRY2, CSE1L, DNA2, DNMT3B, DSCC1, DST, E2F1, ELANE, ENO1, EPHX2, ERCC6L, EXO1, FEN1, FLT4, FXYD1, HSP90AA1, IL11RA, IL6ST, KCND3, KIF11, LTBP3, MMP1, NGFR, PLPP1, PSMA7, RAN, SCN1B, SLC17A7, SNRPC, TIMM17A, TK1, UBE2A

Column: 41598_2020_74792_MOESM9_ESM.xlsx-CBX8-Unnamed_5
Caption: term, cellular components (Supplementary Table 3 and Table 3), and molecular functions (Supplementary Table **4**)  Supplementary Table 4
Genes (10): ALYREF, CBX2, CBX4, DUS1L, EIF4A3, MRPL58, SIRT7, SLC25A10, TSEN54, U2AF2

Column: 41598_2020_74792_MOESM7_ESM.xlsx-CBX1-Unnamed_5
Caption: We performed gene ontology analysis of each CBX protein for biological processes (Supplementary Table **2**)  Supplementary Table 2
Genes (11): CDK5RAP3, DBF4B, EME1, KAT7, KPNB1, NFE2L1, PHB1, PNPO, SNF8, SRSF1, TUBG1

Column: 41598_2020_74792_MOESM7_ESM.xlsx-CBX2-Unnamed_5
Caption: We performed gene ontology analysis of each CBX protein for biological processes (Supplementary Table **2**)  Supplementary Table 2
Genes (156): AADAT, AARS1, ABAT, ABCC8, ABCD1, ABLIM3, ACADSB, ACER2, ACOT4, ACTL8, ACTR3, ADA, ADCY9, ADGRG6, AGO2, AHCYL1, AK8, ALAD, ALYREF, AMER1, ANG, ANLN, APBB1, APBB2, APPL2, AQP9, AR, ARHGAP35, ARL3, ASF1B, ASNS, ASPM, ASTN2, ATE1, ATP8B1, AUNIP, AURKA, AURKB, BAK1, BBOF1, BBS1, BBS4, BECN1, BEND3, BIRC5, BLM, BMAL2, BTRC, BUB1, BUB1B, BYSL, CA9, CABLES2, CACNA1D, CCDC24, CCNA2, CCNB1, CCNE1, CCNF, CCT5, CDC20, CDC25A, CDC25B, CDC25C, CDC45, CDC6, CDC7, CDCA3, CDCA5, CDCA8, CDK1, CDK2AP1, CDT1, CENPA, CENPE, CENPF, CEP120, CEP55, CFAP57, CFL1, CHEK1, CIPC, CNTD1, CORO1C, CPEB2, DKC1, DNA2, DNAAF1, DNAH7, DNMT3A, DSC2, DSCC1, DUSP4, DYNC2H1, E2F1, E2F7, EME1, EML4, ENO1, ESPL1, ESR1, EXO1, EZH2, FANCA, FANCB, FBXL17, FBXO38, FBXO5, FOXM1, FRY, FSD1, GAL, GAPDH, GATA3, GINS1, GLUD1, GMPS, GTSE1, HMGCL, HORMAD1, IDO1, IRAK1, KIF14, KIF1A, KIF23, KNSTRN, LAMB2, LHX2, LRP2, MAD2L2, MAPT, MCM2, MCM7, MND1, MTHFD1L, NCAPD2, NCAPH, NUF2, NUP205, PHGDH, PIERCE1, PLK1, PSMA7, PVR, RAD51, RAET1L, RAN, S100A8, SKA1, SLC22A4, SLC25A19, SMOC2, SYNCRIP, TBPL1, UBE2C, UBE2S

Column: 41598_2020_74792_MOESM7_ESM.xlsx-CBX3-Unnamed_5
Caption: We performed gene ontology analysis of each CBX protein for biological processes (Supplementary Table **2**)  Supplementary Table 2
Genes (94): ACTL6A, ADGRA2, AIMP2, ANLN, ASPM, ATAD5, AURKA, AURKB, BIRC5, BLM, BUB1, CBX3, CCNA2, CCNB1, CCNE2, CCT6A, CDC25A, CDC25C, CDC45, CDCA3, CDCA5, CDCA8, CDK1, CDK2, CENPA, CENPE, CENPF, CENPH, CENPQ, CHEK1, CKAP5, CKS1B, COL14A1, COL16A1, COPS5, CSE1L, DHX9, DLGAP5, DNA2, DSCC1, DTL, DUS4L, E2F1, ECT2, EHD2, ENG, ESCO2, ESPL1, ESRP1, EXO1, EZH2, FANCB, FLNC, FLRT2, FOXM1, GAS6, GINS1, GSN, HEG1, HELLS, HIC1, HMGB2, HNRNPA2B1, IGFBP6, JAM3, KIF20A, KIF23, LIMS2, LRP1, MAD2L1, MAGOHB, MASTL, MCM2, MND1, MRPL13, NCAPH, NDN, NUF2, NUP37, PAICS, PCNA, PLK1, POLQ, RAD51, RAN, RBMX, SLIT3, SNRPD1, SNRPE, SRSF1, SYNPO, TGFBR2, TMEM119, TNS1

Column: 41598_2020_74792_MOESM7_ESM.xlsx-CBX4-Unnamed_5
Caption: We performed gene ontology analysis of each CBX protein for biological processes (Supplementary Table **2**)  Supplementary Table 2
Genes (28): ATP6AP1, BAIAP2, BHLHE40, CIAO3, COG7, COX17, CPLX1, E4F1, EML2, ESR1, FAM171A1, FKBP4, FN3K, GATA3, HYCC1, JMJD8, MAML2, NECTIN2, NHERF1, POLR3K, PPARA, QKI, RAB3A, RARA, RSU1, SLC22A5, STXBP2, TAOK2

Column: 41598_2020_74792_MOESM7_ESM.xlsx-CBX5-Unnamed_5
Caption: We performed gene ontology analysis of each CBX protein for biological processes (Supplementary Table **2**)  Supplementary Table 2
Genes (41): ACVR2B, ADCY6, AFF4, ANKRD17, APC, APPL1, ARHGAP35, ARID1A, ARID2, ASH1L, ATF7IP, BAZ2A, BIRC6, BTBD9, CCNT1, CCP110, CELF1, CHD8, CLOCK, CNOT6, CREB1, CREBBP, CUL3, DDX3X, DYRK1A, ERBIN, ERCC4, FBXW11, GIGYF2, GSK3B, HECTD1, HIPK1, KMT2C, LIMD1, MATR3, NIPBL, POLR2A, PUM1, RBBP4, SMG1, ZMYM3

Column: 41598_2020_74792_MOESM7_ESM.xlsx-CBX6-Unnamed_5
Caption: We performed gene ontology analysis of each CBX protein for biological processes (Supplementary Table **2**)  Supplementary Table 2
Genes (26): AKAP13, AQP1, CAMTA2, CBX6, CIC, CRY2, FXYD1, HDAC4, IQSEC1, LTBP4, MECP2, MEGF8, MTHFR, MTMR3, MYH11, NACC2, NF2, PDE2A, PKD1, PREX2, RBFOX2, SCN3B, SLIT2, TBC1D13, UBE2T, VPS13D

Column: 41598_2020_74792_MOESM7_ESM.xlsx-CBX7-Unnamed_5
Caption: We performed gene ontology analysis of each CBX protein for biological processes (Supplementary Table **2**)  Supplementary Table 2
Genes (171): ABCB1, ABHD14B, ABI3BP, ABRAXAS1, ACKR1, ADCY4, ADCYAP1R1, ADD1, ADGRA2, ADGRB3, ADRB2, AGTR1, AKAP12, ALAD, ALX4, ALYREF, AMIGO1, ANG, ANGPT4, ANK2, ANLN, AOC3, AP2S1, APBB1, APH1B, APPL2, AQP1, ARHGAP6, ARHGEF15, ARID5A, ARRB1, ASF1B, ASPM, ATOH8, ATP1A2, ATP1B2, AURKA, AURKB, AVPR2, AXIN2, BCL2, BIRC5, BLM, BMX, BUB1, BUB1B, CA9, CACNA1D, CACYBP, CADM3, CAMTA2, CARD10, CARF, CAV1, CCL7, CCNA2, CCNB1, CCNE1, CCNF, CCT3, CD1C, CDC20, CDC25A, CDC25C, CDC45, CDC6, CDCA2, CDCA5, CDCA8, CDH5, CDK1, CDON, CDT1, CENPA, CENPE, CENPF, CERT1, CFL1, CHEK1, CIC, CKS2, CLDN11, CLDN19, CLDN5, CLEC14A, CLEC3B, COL17A1, CPEB2, CREBL2, CRHBP, CRY2, CSE1L, CTPS1, CX3CR1, DELE1, DKC1, DLGAP5, DNA2, DNASE1L3, DNMT3B, DOCK1, DSCC1, DTL, DYNC2H1, E2F1, ECT2, ELANE, EME1, ENO1, EPHX2, ESCO2, ESPL1, EXO1, EZH2, FGF10, FLT4, FOXM1, FXYD1, GAPDH, GFAP, GINS1, GNG7, GPC3, GSN, GTSE1, HELLS, HGF, HMGA1, IDH2, IGF1, IL11RA, IL6ST, ISCU, KCTD5, KIF14, KIF23, KPNA2, LAMA2, LAMB2, LEPR, MAD2L1, MAOA, MCM2, MEF2C, MFAP4, MND1, MTHFD2, NCAPH, NUF2, NUMA1, PARPBP, PCNA, PINK1, PLK1, POLQ, PRKN, PSMA7, RAN, SCN1B, SCN3A, SKA1, SLC2A4, SLIT2, STAT6, TGFBR2, TIMM17A, TK1, TUBA1B, UBE2A, UBE2C, UBE2S

Column: 41598_2020_74792_MOESM7_ESM.xlsx-CBX8-Unnamed_5
Caption: We performed gene ontology analysis of each CBX protein for biological processes (Supplementary Table **2**)  Supplementary Table 2
Genes (17): ALYREF, ANAPC11, ASPSCR1, CBX2, CBX4, CEP131, CSNK1D, DUS1L, EIF4A3, FOXK2, LLGL2, MRPL12, PAM16, RECQL5, SIRT7, SLC25A10, TSEN54

Column: 41598_2020_Article_74792.nxml--Genes; 41598_2020_74792_MOESM6_ESM.docx-0-Supplementary_Table_1_Pearson_s_correlations_P_value_for_mRNA_expression_of_pairwise_combinations_of_CBX_proteins_in_cBioPortal_and_bc-GenExMiner
Caption: term, cellular components (Supplementary Table 3 and Table 3), and molecular functions (Supplementary Table **4**)  Molecular functionPHBPIF1ENG, TGFBR2PPARANUDT4BABHD14A-ACY1BIRC5, CENPE, FAM83D, KIF11, KIF14, KIF20A, KIF23, KIF2C, KIF4A, NUSAP1, PLK1, PRC1, RACGAP1CBX2, CBX4, CBX8
Genes (8): CBX1, CBX2, CBX3, CBX4, CBX5, CBX6, CBX7, CBX8

Column: 41598_2020_Article_74792.nxml--Associated_genes
Genes (5): ABHD14A-ACY1, NUDT4B, PHB1, PIF1, PPARA
